Gene lists read by software from the paper's tables and supplementary files (Rummagene). Names were converted to human gene symbols, whatever the organism studied; row order is not kept.

Genes (24): CS, DLAT, DLD, DLST, IDH2, IDH3A, IDH3B, IDH3G, MDH1, MDH2, OGDH, PDHA1, PDHB, PDK1, PDK2, PDK3, PDK4, PDP1, PDP2, SDHA, SDHB, SDHC, SDHD, SUCLG2
Column: ijms-20-05774.nxml--Gene_Name
Caption: norvegicus published by the National Center for Biotechnology Information as templates, is given in **Table 1**  Sequences of the primers used to evaluate the gene expressions (using real-time quantitative PCR) of the subunits and isoforms of the TCA cycle enzymes, as well as of the phosphorylating (PDK1-4) and dephosphorylating (PDP1-2) enzymes regulating the activity of the PDH complex in brain tissue homogenates of control and TBI-injured ratsCSDLATDLDDLSTIDH2IDH3AIDH3BIDH3GMDH1MDH2OGDHPDHA1PDHBPDK1PDK2PDK3PDK4PDP1PDP2SDHASDHBSDHCSDHDSUCLG2

Paper: PMC6888669
